Paper: PMC13676090
Gene lists read by software from the paper's tables and supplementary files (Rummagene). Names were converted to human gene symbols, whatever the organism studied; row order is not kept.

Column: mmc1.pdf-2-Gene
Genes (15): SVEP1, CAPG, WFDC2, SPON1, THBS2, COL18A1, B2M, GM2A, GDF15, GABARAP, NPPB, ANTXR2, COL28A1, EGFR, TNFRSF1B
